Paper: PMC6469412
Gene lists read by software from the paper's tables and supplementary files (Rummagene). Names were converted to human gene symbols, whatever the organism studied; row order is not kept.

Column: 1263.nxml--Closest_right_mRNA
Caption: and one ilncRNA (ilncRNA.2931) were located in QTL regions related to “Tail fat deposition” (**Table 3**)  Identified novel lncRNAs in QTL regions related to “Tail fat deposition”—TOMM20ITCHN4BP2L1ALOX5APASPRV1
Genes (5): N4BP2L1 ASPRV1 ITCH TOMM20 ALOX5AP
